Source: Rummagene, which extracts columns of genes from supplementary tables. Genes are given as human symbols even where the study used another organism, and not in the table's order.

Genes (10): ACE CD160 DCSTAMP FADD ICAM2 IL2RA MILR1 PSMD3 SLAMF6 SLAMF8
Column: Table_5.xlsx-Funciones-Gene
Caption: SLAMF8, CD160, IL2RA, ICAM2, and SLAMF6. The function of these genes is described in **Supplemental Data Table 5**  Click here for additional data file

Paper: PMC9476651 (part 3 of 3)
